Gene lists read by software from the paper's tables and supplementary files (Rummagene). Names were converted to human gene symbols, whatever the organism studied; row order is not kept.

Genes (18): ABCA7, BIN1, CASS4, CD2AP, CD33, CELF1, CLU, CR1, EPHA1, FERMT2, INPP5D, MEF2C, MS4A6A, NME8, PICALM, PTK2B, SORL1, ZCWPW1
Column: pone.0148717.s010.xlsx-Sheet1-Unnamed_0; pone.0148717.s008.xlsx-Sheet1-Unnamed_0; pone.0148717.s009.xlsx-Sheet1-S8_Table_Top_eQTLs_for_SNPs_within_IGAP_Loci_in_Control_Brains_UKBEC
Caption: then conditioned the analysis based on the most significant eQTL SNP within each locus (**S9 Table**)  Conditional analysis of SNPs producing the most significant eQTLs in control brains.(XLSX)  Click here for additional data file

Genes (34): ABCA7, AGBL2, BIN1, CASS4, CD2AP, CD33, CELF1, CLU, CNN2, CR1L, CSTF1, EED, FERMT2, FNBP4, GPX4, INPP5D, KBTBD4, MADD, MEF2C, MEPCE, MTCH2, NDUFS3, NUP160, PICALM, PILRA, POLR2E, PSMC3, PTK2B, PTPMT1, RIN3, SLC24A4, SLC39A13, SORL1, ZCWPW1
Column: pone.0148717.s012.xlsx-Sheet1-Unnamed_0
Caption: found that genes within the CELF1 locus are most highly expressed in non-neuronal cell-types (**S11 Table**)  Cell-type specific expression of genes within the IGAP GWAS loci.(XLSX)  Click here for additional data file

Genes (16): ABCA7, BIN1, CASS4, CD2AP, CD33, CELF1, CR1, DSG2, EPHA1, FERMT2, INPP5D, MEF2C, MS4A6A, PICALM, SORL1, ZCWPW1
Column: pone.0148717.s011.xlsx-Sheet1-S10_Table_Expression_of_IGAP_GWAS_loci_is_associated_with_disease_status_in_GSE5281
Caption: SORL1, INPP5D, MEF2C, C7ORF61, CELF1, PSMC3, NDUFS3, PTPMT1, NUP160, C20ORF43, and CSTF1 (Table 6; **S10 Table**)  Expression of IGAP GWAS loci is associated with disease status in GSE5281.(XLSX)  Click here for additional data file

Genes (41): ABCA7, AGBL2, BIN1, CASS4, CD2AP, CD33, CELF1, CNN2, CR1, CR1L, CR2, CYP27C1, DSG2, DSG3, EED, EPHA1, FERMT2, FNBP4, HLA-DQA1, HLA-DRB1, INPP5D, KBTBD4, MEF2C, MEPCE, MS4A2, MS4A3, MS4A4A, MS4A6E, NUP160, NYAP1, PICALM, PILRA, PILRB, PPP1R35, PTPMT1, RTF2, SLC24A4, SLC39A13, SORL1, SPACDR, ZCWPW1
Column: pone.0148717.s011.xlsx-Sheet1-Unnamed_1

Genes (13): CASS4, CD2AP, CD33, CELF1, CR1, DSG2, EPHA1, MEF2C, MS4A6A, NME8, PICALM, SORL1, ZCWPW1
Column: pone.0148717.s005.xlsx-Sheet1-Unnamed_1
Caption: SNPs in high LD with the GWAS SNP to test for eQTLs (Table 4; **S4 Table**)  eQTLs of genes within IGAP GWAS loci in control brains (GSE15745).(XLSX)  Click here for additional data file

Genes (26): CD2AP, CD33, CR1, CR2, CSTF1, DSG2, DSG3, EED, EPHA1, FNBP4, GPR141, KBTBD4, MEF2C, MS4A2, MS4A3, MS4A4A, MS4A6E, MTCH2, NDUFS3, NUP160, PILRB, PSMC3, SLC24A4, SLC39A13, SORL1, TAS2R60
Column: pone.0148717.s005.xlsx-Sheet1-Unnamed_3
Caption: SNPs in high LD with the GWAS SNP to test for eQTLs (Table 4; **S4 Table**)  eQTLs of genes within IGAP GWAS loci in control brains (GSE15745).(XLSX)  Click here for additional data file

Genes (16): ABCA7, BIN1, CASS4, CD2AP, CD33, CELF1, CLU, CR1, EPHA1, FERMT2, INPP5D, MEF2C, NME8, PICALM, PTK2B, ZCWPW1
Column: pone.0148717.s004.xlsx-Sheet1-S3_Table_Most_Significant_eQTLs_for_top_IGAP_SNPs
Caption: to determine which genes are most highly associated with the IGAP GWAS SNPs (UKBEC; **S3 Table**)  Most Significant eQTLs for top IGAP SNPs.(XLSX)  Click here for additional data file

Genes (66): ADGRF1, ADRA1A, AMPH, ARFGAP2, ATG13, ATP8B3, CCDC81, CCDC89, CD34, CD6, CHRNG, CLEC11A, CPSF2, CSTF1, CYP39A1, DDHD1, DIS3L2, ECEL1, EIF4E2, ELMO1, EPHB6, EPHX2, FAM131B, FCMR, FZD4, GIGYF2, HIKESHI, IWS1, KCNJ13, KLK1, KLK3, MEP1A, MIMS2, MOB3A, MS4A12, MYBPC2, MYO7B, NID2, NME8, NOBOX, NUGGC, PBK, PROC, PTBP1, RAE1, SAP130, SCAMP4, SCARA3, SCARA5, SFRP4, SFT2D3, SHANK1, SIGLEC5, SPO11, SPP2, TDRD6, TFAP2C, TMEM126A, TMEM132A, TMEM161B, TRIM35, TRIP11, UGGT1, UNC79, VPS37C, ZP1
Column: pone.0148717.s004.xlsx-Sheet1-Unnamed_2
Caption: to determine which genes are most highly associated with the IGAP GWAS SNPs (UKBEC; **S3 Table**)  Most Significant eQTLs for top IGAP SNPs.(XLSX)  Click here for additional data file

Genes (20): ARFGAP2, BIN1, CASP2, CD2AP, CLCN1, CLU, DDHD1, EED, EPHX2, GRIK4, MEF2C, MROH2A, MYBPC2, NID2, NME8, POLR2E, PTK2B, SLC24A4, SPO11, SYTL2
Column: pone.0148717.s008.xlsx-Sheet1-Unnamed_4
Caption: genes are most highly associated with the SNPs within the IGAP GWAS loci (UKBEC; **S7**)  Most significant eQTLs in IGAP loci in control brains (UKBEC).(XLSX)  Click here for additional data file

Genes (130): ABCA7, ADAMTSL5, ADGRF1, ADGRF5, ADRA1A, AMMECR1L, AMPH, APC2, ARFGAP2, ARID3A, ATP5F1D, BIN1, BMP7, BTBD7, C1QTNF4, CASP2, CASS4, CCDC81, CCDC83, CCDC86, CD2AP, CD34, CD5, CD55, CD6, CLCN1, CLDN15, CLEC11A, CLU, CNN2, COX8C, CREBZF, CSTPP1, CYP39A1, CYP3A5, DDB1, DDHD1, DLG2, DPYSL2, ECEL1, EED, ELMO1, ELP3, EPHA1, EPHB6, EPHX2, ERCC3, ERO1A, ESCO2, FAM131B, FCMR, FERMT2, FZD4, GPR137C, GPR141, GRIK4, GSTK1, HAS1, HIKESHI, IWS1, KEL, KLK11, KLK2, LAMTOR4, MADCAM1, MAP3K2, MDK, MEF2C, MEP1A, MIMS2, MPEG1, MROH2A, MS4A1, MS4A10, MS4A2, MS4A8, MTCH2, MYBPC2, MYO7B, NID2, NME8, NOBOX, NUGGC, NUP160, OPN5, OR2A12, OR4C5, OR5A1, OSBP, PATL1, PBK, PIGR, PLK5, POLR2D, POLR2E, PROC, PTBP1, PTK2B, RBM38, REEP6, RIN3, SAP130, SCARA3, SCARA5, SFRP4, SFT2D3, SLC24A4, SLC39A13, SPO11, STMN4, SYTL2, TBCEL, TC2N, TCN1, TDRD6, TECTA, TFAP2C, TMEM126A, TMEM126B, TMEM132A, TMEM135, TNFRSF21, TPK1, TRIM35, UGGT1, VPS37C, VWCE, WDR33, ZP1, ZYX
Column: pone.0148717.s009.xlsx-Sheet1-Unnamed_4
Caption: most highly associated with the SNPs within the IGAP GWAS loci (UKBEC; S7 and **S8**)  Top eQTLs for SNPs within IGAP Loci in Control Brains (UKBEC).(XLSX)  Click here for additional data file

Genes (31): AGBL2, ARHGAP45, C1QTNF4, CNN2, CR1L, CR2, CSTF1, CYP27C1, EED, FNBP4, GPR141, GPX4, MADD, MEPCE, MS4A2, MS4A3, MS4A4A, MS4A6E, MTCH2, NDUFS3, NUP160, PILRA, PILRB, POLR2E, PSMC3, PTK2B, PTPMT1, RAPSN, SBNO2, SLC39A13, TAS2R60
Column: pone.0148717.s003.xlsx-Sheet1-Unnamed_1
Caption: publically available dataset from neuropathologically confirmed normal control brains (UKBEC [20]; Table 3 and **S2 Table**)  eQTLs of IGAP GWAS SNPs in control brains (UKBEC).(XLSX)  Click here for additional data file

Genes (11): EED, FNBP4, KBTBD4, MTCH2, NDUFS3, NUP160, PILRB, PSMC3, SLC39A13, SORL1, ZCWPW1
Column: pone.0148717.s007.xlsx-Sheet1-Unnamed_0
Caption: (e.g. CLU and CR1), making it impossible to independently replicate a subset of eQTLs (**S6 Table**)  eQTLs of IGAP GWAS SNPs in GSE15222.(XLSX)  Click here for additional data file

Genes (5): CASS4, CELF1, PICALM, SORL1, ZCWPW1
Column: pone.0148717.s007.xlsx-Sheet1-Unnamed_3
Caption: (e.g. CLU and CR1), making it impossible to independently replicate a subset of eQTLs (**S6 Table**)  eQTLs of IGAP GWAS SNPs in GSE15222.(XLSX)  Click here for additional data file

Paper: PMC4769299
